Paper: PMC5516853 (part 3 of 9)
Gene lists read by software from the paper's tables and supplementary files (Rummagene). Names were converted to human gene symbols, whatever the organism studied; row order is not kept.

Column: npjsba20161-s3.xls-Sheet1-Unnamed_7
Caption: The feature-selected genes that switch activity between groups at each transition are listed in **Supplementary Table S2**  Click here for additional data file
Genes (2268): A2M AASS ABAT ABCA4 ABCC1 ABCC8 ABCG1 ABHD11 ABHD13 ABI2 ABI3 ABLIM2 ABO ACAP1 ACBD5 ACKR1 ACKR3 ACOXL ACRBP ACSBG1 ACTA2 ACTB ACTG1 ACTG2 ACTL6B ACVR2A ACYP1 ADAM10 ADAM17 ADAM22 ADAM32 ADAMTS18 ADAMTS2 ADAMTS20 ADAMTS3 ADAMTS6 ADAMTS9 ADAMTSL2 ADCY8 ADD2 ADGRB3 ADGRG1 ADGRG2 ADGRG6 ADGRL3 ADK ADM ADPRH ADSS2 AFAP1L2 AFF2 AFF3 AFP AGPAT2 AHDC1 AHNAK AIFM1 AK4 AKR1A1 AKR7L ALDH1A1 ALDH1A2 ALDH1A3 ALDH3A2 ALDH4A1 ALDOA ALG1 ALKAL1 ALPG ALPK2 ALYREF AMD1 AMER2 AMHR2 AMOT AMPH AMY2A ANGPT2 ANGPTL4 ANK3 ANKRD1 ANKRD13B ANKRD13D ANKRD17 ANKRD36B ANKRD9 ANKS6 ANO3 ANO9 ANOS1 ANTXR1 ANTXR2 ANXA1 ANXA2 ANXA2R ANXA3 AOX1 AP1S1 AP1S3 AP3B2 AP3S1 APBB2 APC2 APIP APLNR APLP1 APOA1 APOA2 APOBEC2 APOBEC3B APOBEC3H APOF APOLD1 APOM APP AQP1 ARC ARF4 ARFGEF3 ARHGAP15 ARHGAP22 ARHGAP23 ARHGAP24 ARHGAP35 ARHGAP9 ARHGDIB ARHGEF1 ARHGEF17 ARHGEF5 ARID4B ARID5B ARK2C ARL3 ARL4A ARL4C ARL4D ARL5A ARMC8 ARMCX4 ARMCX6 ARPC2 ARRB1 ARSB ARSL ART5 ARX ASB3 ASB5 ASCL1 ASIC1 ASPHD1 ASPSCR1 ASTN1 ASTN2 ATAD3B ATG4D ATOH8 ATP1A2 ATP1B3 ATP23 ATP2A2 ATP2C1 ATP5MC1 ATP5MC2 ATP5PB ATP6V1B1 ATP6V1C1 ATP6V1C2 ATP8B4 AZIN1 B3GNT2 B4GALT6 BAALC BACH2 BAD BAG2 BANF1 BARHL1 BATF3 BBS12 BBS9 BCAM BCCIP BCHE BCL10 BCL11A BCL2 BCL2L12 BCL3 BCL6 BCL7B BCO1 BCORL1 BCR BDKRB2 BDNF BEND4 BEST2 BEX1 BFSP1 BHLHE22 BIRC2 BMAL1 BMF BMP2 BMP4 BMP5 BMP6 BMP7 BOC BRAF BRSK2 BRWD1 BTBD1 BTN3A1 C1QL4 C1QTNF5 C1S C5 C7 CA4 CABP7 CABYR CACNA1C CACNA1E CACNA1G CACNB4 CACNG7 CACYBP CADM1 CADM2 CALB1 CALB2 CALCR CALD1 CAMK1G CAMK2B CAMK2D CAMK2N1 CAPG CAPN9 CAPS CARD11 CARMIL2 CASP6 CASP9 CAST CAV1 CAV2 CBFA2T3 CBLC CBR1 CBX4 CBX8 CCDC134 CCDC191 CCDC60 CCDC81 CCDC92 CCL26 CCNC CCNDBP1 CCNG2 CCNO CCNYL1 CCR3 CCR7 CCT6A CCT7 CD151 CD164L2 CD1D CD24 CD248 CD2AP CD36 CD44 CD47 CD59 CD82 CD9 CDA CDC14B CDC14C CDC25A CDC42EP5 CDC42SE2 CDCP1 CDH1 CDH10 CDH11 CDH12 CDH18 CDH23 CDH3 CDH5 CDH6 CDHR1 CDK10 CDK11A CDK11B CDK2 CDK5R2 CDK5RAP2 CDK8 CDKN2D CDON CDX2 CEACAM1 CECR2 CELF3 CELF5 CEP112 CEP120 CEP126 CER1 CERT1 CFAP251 CFAP74 CFLAR CHAC1 CHAC2 CHD5 CHDH CHGA CHMP2A CHMP6 CHODL CHRD CHRM3 CHST13 CHST4 CHST9 CITED2 CKAP5 CKM CKMT1A CLASP2 CLDN1 CLDN10 CLDN5 CLDN7 CLEC2D CLEC3A CLIC6 CLIP3 CLK1 CLK3 CLMP CLSTN1 CLSTN2 CNIH3 CNMD CNN2 CNNM2 CNOT9 CNP CNPY3 CNR1 CNTFR CNTN1 CNTN2 CNTN3 CNTN6 CNTNAP3 COBL COG5 COG8 COL11A1 COL1A1 COL21A1 COL22A1 COL23A1 COL27A1 COL28A1 COL2A1 COL3A1 COL4A6 COL5A1 COL5A2 COL6A2 COL6A3 COL9A2 COLEC12 COLGALT2 COLQ COMMD3 COQ6 CORO2A COX11 COXFA4L2 CPAMD8 CPE CPEB1 CPM CPNE4 CPT1A CPXM2 CPZ CR2 CRABP2 CRB2 CRB3 CRIP2 CRIP3 CRK CROT CRTAC1 CRTAP CRX CRYAB CRYBB1 CRYM CSGALNACT2 CSMD1 CSNK1A1 CSRNP3 CTAGE6 CTH CTNNA2 CTNNB1 CTSC CTSL CTTNBP2NL CUEDC1 CUL4B CUTA CUX1 CUZD1 CWF19L1 CX3CL1 CXCL12 CXCL14 CXCR4 CXXC4 CYB5R2 CYP1B1 CYP26A1 CYP26B1 CYP2C8 CYP2J2 CYP2S1 CYP46A1 DACH1 DACT3 DALRD3 DAPK1 DAZAP1 DAZL DBN1 DBR1 DCAF6 DCDC1 DCLK1 DCLK2 DCN DCT DCTN3 DCX DDB1 DDIT4 DDN DDR2 DDX19B DDX31 DDX3X DDX47 DDX6 DEF6 DEGS1 DENND2A DENND6B DEPDC1B DEPDC7 DEPTOR DFFA DHODH DHRS12 DHRS4 DHRS4L2 DHX37 DHX9 DIABLO DIAPH2 DIO1 DIO2 DIO3 DISP3 DKK4 DLC1 DLG2 DLG3 DLK1 DLL1 DLL3 DLX1 DLX3 DLX5 DMBX1 DMD DMRT3 DMRTA2 DMTN DMXL2 DNAH1 DNAH2 DNAI7 DNAJB12 DNAJB14 DNAJC11 DNAJC12 DNAJC15 DNAJC3 DNALI1 DNER DNHD1 DNMT3B DOCK10 DOCK5 DOK6 DONSON DOP1B DPAGT1 DPH2 DPP7 DPPA3 DPPA4 DPYSL4 DRC10 DRC2 DRD2 DRD3 DRD4 DSG2 DTNA DTNBP1 DTWD2 DTX2 DTYMK DUSP10 DUSP15 DUSP22 DUSP4 DUSP5 DUSP6 DUSP8 DVL1 DYNC1I1 DYNC2LI1 DYNLRB2 DYRK1A DYSF EAF2 EBAG9 EBF1 EBF3 EBI3 ECD ECE1 ECEL1 ECHDC2 ECT2 EDIL3 EDN1 EDNRA EDNRB EFCAB3 EFNB1 EFNB2 EFNB3 EGFLAM EGR2 EHMT1 EI24 EIF4E3 ELAVL1 ELAVL3 ELAVL4 ELFN2 ELL3 ELMO2 ELOVL2 ELOVL7 EMB EMID1 EMILIN1 EMILIN2 EMP1 EMX2 EN1 EN2 ENC1 ENPP1 ENPP2 ENPP5 ENSA EOMES EPB41 EPB41L4B EPCAM EPHA1 EPHA3 EPHB1 EPHB2 EPHB3 EPHX1 EPO EPS8 ERCC1 ERGIC1 ESRP1 ESRRG ETFB ETNK1 ETNPPL ETV4 EXOG EYA1 EYA2 EYA4 F10 F2 F2RL1 F2RL2 FABP6 FABP7 FAF1 FAHD2A FAM107A FAM120B FAM124B FAM135A FAM156A FAM53B FAM81A FAM86B1 FAM89A FANCA FANCD2 FANK1 FAR2 FARP2 FASTK FASTKD4 FBLIM1 FBLN2 FBN2 FBP1 FBRS FBXO7 FDX1 FEN1 FEZ1 FEZF1 FEZF2 FGA FGB FGD4 FGD5 FGD6 FGF17 FGF18 FGF2 FGF9 FGFBP3 FHOD3 FIBCD1 FILIP1 FILIP1L FJX1 FLI1 FLRT3 FLT1 FLVCR1 FLYWCH1 FMN2 FMO4 FMOD FN1 FNDC5 FOLR1 FOSB FOSL1 FOXA1 FOXB2 FOXC1 FOXC2 FOXD1 FOXD3 FOXF1 FOXF2 FOXH1 FOXJ1 FOXN4 FOXO1 FOXP4 FOXS1 FREM1 FRMD3 FRMD4A FRMD5 FRZB FSBP FSHR FSIP1 FUT1 FUT2 FXN FXYD6 FYN FYTTD1 FZD1 FZD10 FZD3 FZR1 GAB2 GABBR2 GABPA GABRA1 GABRA5 GABRB3 GADD45G GAL GALNT6 GAR1 GARIN1B GARNL3 GAS1 GAS2 GAS2L3 GATA3 GATA4 GATA5 GBP4 GBX2 GCH1 GDF10 GDF15 GDF3 GFM2 GGT1 GGTLC1 GIGYF1 GIMAP2 GJA4 GJC2 GLB1L3 GLDN GLI3 GLIPR1 GLIPR1L1 GLRB GLS2 GLT6D1 GLYATL2 GMFG GMPR GNA12 GNAZ GNG10 GNG11 GNG8 GNPTAB GOLGA7 GPA33 GPAT3 GPC3 GPD2 GPER1 GPM6A GPM6B GPNMB GPR137C GPR160 GPR161 GPR162 GPR176 GPR20 GPR37 GPR87 GPRASP1 GPRC5C GPRIN2 GRB2 GRB7 GREB1 GREB1L GREM1 GRHL2 GRIK1 GRIN2C GRIN3B GRM3 GRM4 GRPR GSC GSTA4 GSTM1 GSTM3 GSTM4 GSTO1 GTF2H2 GTF3C4 GUCY1A1 GULP1 GYPB GYPE H1-3 H1-4 H1-5 H2AC11 H2AC12 H2AC13 H2AC8 H2BC11 H2BC14 H2BC15 H2BC17 H3C14 H4C1 H4C2 H4C6 HABP2 HAND1 HAPLN1 HAPLN3 HAS2 HAS3 HAT1 HAVCR2 HBA1 HCLS1 HDAC9 HDC HERC5 HERC6 HERPUD2 HES3 HES4 HES5 HEY1 HFM1 HGFAC HGSNAT HHAT HHLA1 HHLA2 HIF1A HIPK2 HLA-C HLA-DRB3 HLA-DRB4 HLA-F HM13 HMBS HMGN2 HMX2 HNF1B HNMT HNRNPA1 HNRNPA3 HNRNPK HNRNPM HOOK1 HOXA10 HOXA2 HOXA3 HOXA4 HOXA5 HOXA9 HOXB2 HOXB3 HOXB4 HOXB5 HOXB7 HOXB8 HOXB9 HOXC4 HOXC6 HOXC8 HOXC9 HOXD1 HOXD3 HOXD4 HPCAL4 HPN HPS3 HPSE HRK HS3ST1 HSD11B2 HSD17B11 HSD17B2 HSF1 HSPB8 HSPBP1 HSPD1 HTATIP2 HTR2A HTR2C HTR3A HTR7 HYCC1 HYDIN HYOU1 ICA1L ICAM2 ICAM3 ICAM5 ICOSLG ID4 IDH1 IDO1 IDO2 IER3 IER5L IFI16 IFI6 IFIT2 IFITM1 IFNLR1 IFT22 IFT81 IFT88 IGDCC3 IGF2 IGFBP5 IGFBP6 IGFBP7 IGSF1 IGSF11 IGSF21 IGSF8 IL11RA IL12RB2 IL16 IL17D IL1A IL23A IL32 ILF3 INCA1 ING4 ING5 INMT INO80 INPP5B INSIG1 INSM1 INSM2 IP6K3 IPO7 IPPK IQCB1 IQCK IQCN IQSEC2 IRF6 IRX3 IRX5 IRX6 ISL1 ISLR2 ISY1 ITGA3 ITGA5 ITGA8 ITGA9 ITGAM ITGB1 ITGB5 ITLN2 ITM2A ITPR2 ITPRID2 ITSN1 JADE2 JAG1 JAK1 JAM2 JPH1 JPH2 JSRP1 JUP KANK4 KAT2B KATNAL2 KBTBD8 KCMF1 KCNB1 KCNC4 KCND2 KCNG1 KCNH3 KCNIP1 KCNIP3 KCNJ13 KCNJ2 KCNJ4 KCNK1 KCNK10 KCNK13 KCNK4 KCNK6 KCNN2 KCNN3 KCNQ2 KCTD11 KCTD21 KCTD8 KDM1B KDM4C KDM5C KDR KHK KIAA0319L KIAA1328 KIF12 KIF19 KIF23 KIF5C KIRREL1 KITLG KLF12 KLF2 KLF4 KLHDC1 KLHDC8A KLHDC8B KLHL14 KLHL29 KLHL4 KLHL7 KLKB1 KMT2C KMT5B KPNA2 KRABD2 KREMEN2 KRT17 KRT18 KRTCAP3 KYNU L1TD1 L3MBTL1 LACTB LAD1 LAMC2 LAMTOR5 LARGE2 LARP1B LAYN LCK LCN15 LCP1 LDHD LEF1 LEFTY2 LEMD1 LFNG LGALS7 LGI1 LHFPL6 LHX1 LHX2 LHX4 LHX6 LIG3 LIMK2 LIN7A LIN7C LINGO2 LIPT1 LIX1 LMO1 LMO2 LMO3 LMX1A LOC728392 LOX LOXL1 LPAR3 LPL LRAT LRBA LRFN5 LRP1B LRP2 LRRC1 LRRC2 LRRC23 LRRC32 LRRC40 LRRC4C LRRC8B LRRC8E LRRN3 LSM12 LTBR LUM LUZP2 LY6G6D LY6H LYL1 LYPD1 LYPLA2 LYSMD2 LYST MAB21L2 MAD2L1BP MAEA MAF MAFB MAGI2 MAK MAL2 MAMDC2 MAML1 MAN1A1 MAN2A2 MANEA MANEAL MAP1LC3C MAP2 MAP2K6 MAP3K13 MAP3K20 MAP3K3 MAP3K5 MAP4K3 MAP6 MAP7 MAPK10 MAPK15 MAPK4 MAPKAP1 MAPRE3 MARK2 MARVELD2 MARVELD3 MAT2B MATCAP2 MATK MATN2 MATN3 MBD5 MBNL2 MBNL3 MBOAT1 MBP MBTPS1 MCC MCCC2 MCL1 MCM7 MCOLN2 MCOLN3 MCRS1 MCTP1 MDFIC MDGA1 MDK MDN1 ME3 MECOM MECR MED22 MED27 MED8 MEF2C MEGF10 MEIG1 MEIS1 MEIS2 MEIS3 MEOX1 MEST MET MFAP2 MFAP3L MFNG MGAT4B MGAT4C MGST1 MIA2 MICALL2 MICB MIIP MINAR1 MINK1 MITF MIXL1 MKX MMP14 MMP2 MMP24 MMP9 MMRN1 MNX1 MOB3A MOBP MOCOS MOCS2 MORC3 MORC4 MORN1 MPRIP MPV17L MPZ MPZL2 MRC2 MREG MRGPRF MRPL11 MRPL35 MRPL45 MRPS12 MRS2 MSMO1 MSRB3 MSX1 MSX2 MT1G MT1M MT1X MTARC2 MTCH2 MTCL1 MTHFSD MTMR11 MTMR12 MTRF1L MTSS1 MTTP MTX1 MUC1 MUSTN1 MVB12B MVP MXD1 MXD4 MXRA5 MXRA7 MYBBP1A MYBPC1 MYC MYL10 MYL4 MYL7 MYL9 MYO16 MYO19 MYO6 MYOF MYOM1 MYORG MYOZ3 MYRIP MYT1 NAALAD2 NACA NACC1 NAE1 NAMPT NANOS1 NANOS3 NAP1L2 NAT1 NAV1 NAV3 NBPF9 NCALD NCAM1 NCAPH2 NCKAP5 NCOA6 NDP NDST4 NDUFAF7 NDUFV3 NECAB1 NECAB2 NEDD1 NEDD9 NEFM NELL1 NEURL2 NEUROG2 NFATC3 NFATC4 NFE2L3 NFKBIB NFRKB NFX1 NGFR NGRN NHLH1 NIBAN1 NID2 NIN NKD1 NKX3-1 NKX3-2 NKX6-2 NLGN3 NLGN4X NLN NLRP12 NLRP7 NME1 NME5 NMNAT1 NMRK2 NOC4L NOCT NODAL NOG NOL6 NOM1 NOMO1 NOMO3 NOX4 NPAS3 NPEPPS NPFFR2 NPM3 NPNT NPPA NPTX1 NR0B1 NR2E1 NR2F1 NR2F2 NR3C1 NR5A2 NRCAM NRG1 NRP1 NRSN1 NRXN2 NRXN3 NSD3 NSF NSG2 NTF3 NTNG2 NTRK2 NTS NUCLEOLIN NUDT10 NUDT15 NUP35 NUP43 NUP50 NUP98 NUTM1 NXPE3 NYX OAF OAT OCA2 ODAD4 ODAM ODF2 OGDHL OGG1 OLA1 OLFM3 OLFML2B OLFML3 OLIG1 OLIG3 OPCML OPN3 OPRL1 OR10G3 OR52A1 OR5AP2 OR5H14 ORC5 ORC6 ORM2 OSBPL10 OSTF1 OTUD6A OTUD6B OTX1 OVGP1 P2RX5 P4HA1 PABIR3 PABPC3 PACS1 PACSIN1 PADI3 PAGE4 PAGE5 PAK2 PAK3 PALLD PALM PALM2AKAP2 PAMR1 PAPLN PAPPA PAPSS2 PARM1 PARP12 PARP14 PARP9 PATJ PATZ1 PAX3 PAX6 PAX8 PBX4 PBXIP1 PCBD1 PCBP3 PCBP4 PCDH1 PCDH10 PCDH17 PCDH19 PCDH20 PCDH7 PCDH8 PCDH9 PCDHAC2 PCDHB12 PCDHB2 PCDHB4 PCGF6 PCK2 PCNA PCP4 PDCD10 PDE1A PDE7A PDE8B PDF PDGFB PDGFC PDGFD PDGFRB PDIA3 PDIA6 PDLIM2 PDLIM3 PDLIM5 PDPK1 PDYN PDZD2 PDZRN4 PEDS1-UBE2V1 PEMT PFKFB4 PFN1 PFN2 PGF PGGT1B PGM5 PHACTR1 PHACTR3 PHC1 PHF1 PHF20L1 PHKB PHKG1 PHLDA1 PHLDA2 PHLDB2 PHLDB3 PICALM PIGO PIGW PIK3C2A PIK3CB PIK3R3 PIM2 PIM3 PINX1 PITX1 PKNOX2 PLA2G12B PLA2G4C PLA2G7 PLAAT3 PLAAT4 PLAGL1 PLCB3 PLCE1 PLEKHA3 PLEKHA6 PLEKHA7 PLEKHB1 PLEKHB2 PLEKHF1 PLEKHF2 PLEKHG1 PLEKHG6 PLK2 PLK3 PLLP PLPP1 PLPP2 PLS1 PLS3 PLSCR1 PLSCR4 PLTP PLVAP PLXNA2 PMAIP1 PMEPA1 PML PMP22 PNCK PNMA2 PNPLA7 PNRC2 POLK POLN POLR1A POLR3G POMC POTEM POU3F1 POU3F2 POU4F1 POU4F2 POU5F1 POU5F1B PPARGC1A PPEF1 PPFIA4 PPFIBP1 PPHLN1 PPIA PPIE PPIF PPIL6 PPL PPM1A PPM1K PPP1R14C PPP1R16B PPP1R1B PPP1R3B PPP1R3E PPP2CB PPP2R1B PPP2R2C PPP2R2D PPP4R2 PPP4R4 PPT2 PRCC PRDM1 PRDM14 PRDM5 PRDM8 PRIM2 PRIMPOL PRKAR1B PRKAR2A PRKCB PRKCE PRKCG PRKCH PRKDC PRMT8 PRNP PROC PROP1 PROS1 PRPF40A PRPF40B PRPF6 PRPH PRPS1L1 PRR13 PRR14 PRR3 PRRT2 PRRX1 PRRX2 PRSS2 PRSS23 PRSS3 PRSS8 PRTG PRUNE2 PSEN1 PSIP1 PSMA1 PSMB8 PSMC1 PSMC4 PTCHD1 PTGFRN PTGR3 PTGS1 PTN PTPN6 PTPRJ PTPRM PTPRN PTPRN2 PTPRO PTPRT PTPRZ1 PTX3 PVALB PWWP3B PYCARD PYGO1 QKI QSOX1 RAB13 RAB25 RAB32 RAB33A RAB36 RAB3D RAB40A RAB6B RAB9B RABGAP1L RAC2 RAD51 RAD51B RAE1 RAI1 RAP1A RAPGEF3 RARRES2 RASA2 RASGEF1A RASGRP1 RASGRP3 RASSF1 RAX RB1 RBBP9 RBFOX1 RBM12 RBM20 RBM4 RBMS1 RBPJ RBPMS RCC1L RCHY1 RDH16 RECQL RELA RELN REM2 REST RET RFC2 RFC3 RFNG RFTN1 RFTN2 RFX2 RFX4 RGCC RGL1 RGPD4 RGS1 RGS20 RGS4 RGS5 RGS7 RHD RHOB RHOF RHOJ RHOU RHOXF1 RIF1 RIMBP2 RIN2 RIOK1 RIPPLY3 RIT2 RNASE1 RNASE4 RNF125 RNF144B RNF175 RNF187 RNF39 RNF43 RNF8 RNPC3 ROBO2 RP2 RPL13 RPL29 RPL32 RPL6 RPL8 RPLP0 RPS15 RPS26 RPS6KA3 RPS6KA5 RPS6KB2 RPS6KC1 RRAS2 RRM2 RRP1 RRP7A RSPH4A RSPO1 RSPO2 RSPO3 RSU1 RTEL1 RTN1 RTN4RL1 RTP1 RUSC2 RUVBL1 RYR2 S100A14 S100A6 SACK1E SAMD11 SAMD3 SARM1 SBDS SBF2 SBNO1 SCAMP1 SCAND3 SCARA3 SCG3 SCGB3A2 SCN11A SCN5A SCNN1A SCNN1D SCRG1 SCUBE1 SCUBE3 SDC2 SDCBP2 SDK2 SEC22C SEC23A SEC24D SEC31B SEH1L SEMA3B SEMA3C SEMA5A SEMA5B SEMG1 SEPHS1 SERPINB9 SERPINE1 SERPINF1 SERPINI1 SERTAD3 SETBP1 SETD3 SEZ6 SF1 SFN SFRP4 SGK2 SH2D3A SH2D3C SH3GL2 SH3RF2 SHANK2 SHANK3 SHC1 SHC3 SHISA2 SHMT1 SIGLEC6 SIX3 SIX6 SKAP1 SKIL SLC10A4 SLC16A4 SLC17A6 SLC19A3 SLC1A1 SLC1A3 SLC1A4 SLC22A2 SLC23A1 SLC25A21 SLC25A24 SLC25A26 SLC25A3 SLC29A4 SLC2A12 SLC2A14 SLC30A2 SLC30A4 SLC30A6 SLC37A1 SLC38A5 SLC39A2 SLC39A3 SLC39A6 SLC39A8 SLC3A2 SLC43A1 SLC44A1 SLC45A2 SLC46A1 SLC4A7 SLC4A8 SLC5A3 SLC5A8 SLC5A9 SLC60A2 SLC6A16 SLC6A6 SLC7A14 SLC7A9 SLC8A3 SLC9A7 SLC9A9 SLCO1A2 SLCO2A1 SLCO3A1 SLCO4A1 SLCO4C1 SLFN13 SLIT1 SLIT2 SLIT3 SLITRK6 SLN SLTM SLX1B SMAD2 SMAD3 SMAD6 SMARCD3 SMIM43 SMN1 SMPDL3B SMYD2 SNAP23 SNAP25 SNAP91 SNCB SNCG SNRPN SNX15 SNX5 SNX7 SOCS2 SOCS7 SON SORBS2 SORCS1 SORCS2 SORL1 SOS1 SOST SOSTDC1 SOX10 SOX21 SOX3 SOX7 SOX9 SP110 SP6 SPAG1 SPAG16 SPAG6 SPAG9 SPARCL1 SPATA13 SPATS2L SPDYE1 SPG21 SPHK1 SPIB SPICE1 SPINK1 SPINK2 SPINT1 SPMIP8 SPOCK1 SPOCK2 SPON1 SPP1 SPPL2B SPRY4 SPTBN1 SPTLC1 SPTLC2 SRCAP SREK1IP1 SRGAP2 SRGAP3 SRL SRP9 SRR SRRM4 SS18 SSBP2 SSPN SSR2 SST SSX5 ST3GAL1 ST8SIA1 ST8SIA2 ST8SIA3 ST8SIA4 STAM2 STAMBPL1 STARD4 STAT1 STAT3 STAT4 STEAP1 STEAP2 STIMATE STK17A STK32A STMN2 STMN4 STON1 STX2 SUCLA2 SULF1 SUSD4 SVOPL SYCP2L SYNC SYNGR1 SYPL1 SYPL2 SYT1 SYT11 SYT15 SYT17 SYTL2 TAB2 TAF13 TAF1A TAF1L TAF9 TAFA4 TAGLN2 TAGLN3 TAL2 TAP1 TAP2 TAS2R10 TASP1 TBC1D10C TBC1D17 TBC1D2 TBC1D23 TBX1 TBX2 TBX22 TBX3 TBXT TC2N TCAP TCEA1 TCEA3 TCF20 TCF21 TCF7 TCOF1 TCP1 TDO2 TECRL TEK TEKT2 TENT5A TENT5B TERF1 TES TET1 TEX15 TFAP2A TFAP2B TFCP2L1 TFF3 TFPI TFPI2 TGFA TGFB3 TGFBI TGIF1 TGM1 TH THAP1 THAP7 THBS2 THBS3 THYN1 TIMP2 TIMP4 TINCR TIPE3 TJP2 TK2 TKTL1 TLE4 TM2D3 TM4SF1 TM4SF18 TMED10 TMEFF2 TMEM106C TMEM107 TMEM119 TMEM121 TMEM125 TMEM132C TMEM154 TMEM163 TMEM168 TMEM169 TMEM31 TMEM37 TMEM63B TMEM67 TMEM79 TMEM88 TMEM98 TMLHE TMOD1 TMOD3 TMPO TMPRSS2 TMT1A TMTC3 TNFAIP2 TNFAIP3 TNFAIP6 TNFRSF11A TNFRSF11B TNFRSF13C TNFRSF19 TNIK TNMD TNNC2 TNRC6A TNRC6C TOP1MT TP53 TP53I3 TPBG TPD52 TPD52L1 TPM3 TPM4 TPPP3 TPST2 TRAF7 TRH TRIM22 TRIM23 TRIM37 TRIM47 TRIM5 TRIM6 TRIM61 TRIM9 TRNT1 TRO TRPM1 TRPM8 TRPV6 TSC22D1 TSGA10 TSGA10IP TSHZ1 TSHZ2 TSNAX TSNAXIP1 TSPAN12 TSPAN3 TSPOAP1 TTC21A TTC3 TTLL3 TTLL6 TTR TTYH1 TTYH2 TUBA3E TUBA4A TUBB TUBB6 TUBG1 TVP23B TWF1 TWIST1 TXNDC5 TXNIP TXNRD2 TYR TYRP1 UBA7 UBE2D3 UBE2H UBE2I UBE2V1 UBL7 UBQLN3 UBQLNL UBR3 UBXN7 UCN2 UCP3 UGP2 UGT2B7 UGT8 ULBP1 UMPS UNC13A UNC5B UNC5CL UNC5D UNC79 UNG UPF2 UPK1A USF2 USP22 USP32 USP44 USP48 USP53 USP54 UTF1 UTP14A VAC14 VAPA VASH1 VASH2 VASP VAV3 VEGFC VEGFD VGF VGLL3 VHL VIPR1 VIPR2 VMO1 VOPP1 VPS13A VPS16 VPS37D VSNL1 VWA5A VWF WASHC2A WASHC2C WDR1 WDR17 WDR31 WDR4 WDR43 WDR47 WDR72 WDR74 WDR97 WFIKKN1 WIPF1 WLS WNK1 WNT1 WNT2B WNT3A WNT4 WNT5A WNT7A WNT8A WNT8B WRNIP1 WSB1 WWTR1 XIAP XK XKR6 XRCC4 YAF2 YPEL2 YTHDC1 YWHAB YY1AP1 ZAP70 ZBTB12 ZBTB16 ZBTB20 ZC3H12B ZC3H14 ZC3HAV1 ZDHHC22 ZEB2 ZFAND6 ZFHX3 ZFHX4 ZFP2 ZFP30 ZFP64 ZFR2 ZHX1 ZIC4 ZIC5 ZKSCAN7 ZMYND10 ZNF101 ZNF121 ZNF165 ZNF182 ZNF25 ZNF286A ZNF287 ZNF3 ZNF322 ZNF333 ZNF346 ZNF354B ZNF436 ZNF440 ZNF467 ZNF488 ZNF490 ZNF497 ZNF503 ZNF521 ZNF525 ZNF530 ZNF565 ZNF566 ZNF567 ZNF584 ZNF585B ZNF597 ZNF607 ZNF611 ZNF641 ZNF644 ZNF679 ZNF703 ZNF761 ZNF92 ZNF93 ZNRD2 ZSCAN10 ZSCAN2 ZWILCH ZWINT

Column: npjsba20161-s3.xls-Sheet1-Unnamed_9
Caption: The feature-selected genes that switch activity between groups at each transition are listed in **Supplementary Table S2**  Click here for additional data file
Genes (1823): A2M AASS ABAT ABCC8 ABCG1 ABHD11 ABHD13 ABHD2 ABI2 ABI3 ABLIM2 ABO ACAP1 ACBD5 ACKR1 ACKR3 ACSBG1 ACTA2 ACTB ACTG1 ACTG2 ACTL6B ACVR2A ACYP1 ADAM10 ADAM22 ADAM32 ADAMTS18 ADAMTS20 ADAMTS3 ADAMTS6 ADAMTS9 ADAMTSL2 ADCY8 ADD2 ADGRB3 ADGRG1 ADGRG2 ADGRG6 ADGRL3 ADM ADPRH ADSS2 AFAP1L2 AFF2 AFF3 AFP AGPAT2 AHDC1 AHNAK AIFM1 AJAP1 AK4 AKR1A1 AKR7L ALDH1A1 ALDH1A2 ALDH1A3 ALDH4A1 ALDOA ALG1 ALPG ALPK2 AMD1 AMER2 AMHR2 AMOT AMPH AMY2A ANGPT2 ANGPTL4 ANK3 ANKRD1 ANKRD13B ANKRD13D ANKRD9 ANKS6 ANO3 ANO9 ANOS1 ANTXR1 ANTXR2 ANXA1 ANXA2 ANXA2R ANXA3 AOX1 AP1S1 AP1S3 APBB2 APC2 APLNR APLP1 APOA1 APOA2 APOB APOBEC2 APOBEC3B APOBEC3G APOBEC3H APOF APOLD1 APP ARC ARFGEF3 ARHGAP15 ARHGAP23 ARHGAP24 ARHGAP35 ARHGEF1 ARHGEF17 ARID4B ARID5B ARK2C ARL3 ARL4C ARL4D ARL5A ARMC8 ARMCX4 ARPC2 ARRB1 ARSL ART5 ASB3 ASCL1 ASIC1 ASPHD1 ASTN1 ASTN2 ATAD3B ATG4D ATOH8 ATP1A2 ATP1B3 ATP2C1 ATP5MC1 ATP5MC2 ATP5ME ATP6V1B1 ATP6V1C1 ATP6V1C2 ATP8B4 AZIN1 B4GALT6 BAALC BACH2 BAD BAG2 BARHL1 BBS12 BBS9 BCAM BCHE BCL11A BCL2 BCL2L1 BCL2L12 BCL6 BCO1 BCORL1 BCR BDKRB2 BDNF BEND4 BEX1 BHLHE22 BMAL1 BMF BMP2 BMP4 BMP5 BMP6 BMP7 BOC BRAF BRWD1 BTBD1 BTN3A1 C1QL4 C1S C5 C7 CACNA1E CACNA1G CACNB4 CACNG7 CACYBP CADM1 CADM2 CALB1 CALB2 CAMK2N1 CAPN9 CAPS CARD11 CARMIL2 CASP6 CASP9 CAV1 CAV2 CBLC CBR1 CBR3 CBX4 CBX8 CCDC134 CCDC81 CCDC88B CCDC92 CCL26 CCNC CCNDBP1 CCNG2 CCNO CCNYL1 CCR3 CCR7 CCT6A CCT7 CD164L2 CD24 CD248 CD2AP CD36 CD44 CD47 CD59 CD82 CD9 CDA CDC14A CDC14B CDC14C CDC25A CDC42EP5 CDC42SE2 CDCP1 CDH1 CDH10 CDH11 CDH12 CDH18 CDH23 CDH3 CDH5 CDH6 CDHR1 CDK11B CDK2 CDK3 CDK5R2 CDKN2D CDON CDX2 CEACAM1 CECR2 CELF3 CELF5 CEP112 CFAP251 CFAP74 CFLAR CHAC1 CHAC2 CHDH CHGA CHMP2A CHODL CHRD CHST13 CHST4 CHST8 CHST9 CITED2 CKAP5 CKM CKMT1A CLASP2 CLDN1 CLDN10 CLDN18 CLDN5 CLDN7 CLIC6 CLIP3 CLK1 CLK3 CLSTN1 CLSTN2 CNIH3 CNMD CNN2 CNOT9 CNPY3 CNR1 CNTFR CNTN1 CNTN3 CNTN6 COBL COG5 COL11A1 COL13A1 COL16A1 COL1A1 COL21A1 COL22A1 COL23A1 COL27A1 COL28A1 COL2A1 COL3A1 COL4A6 COL5A1 COL5A2 COL6A2 COL6A3 COL9A2 COLEC12 COLQ COMMD3 COQ6 CORO2A CPAMD8 CPE CPEB1 CPM CPNE4 CPT1A CPXM2 CPZ CR2 CRABP2 CRB2 CRB3 CREB5 CRIP2 CRIP3 CRK CROT CRTAC1 CRTAP CRYBB1 CRYM CSGALNACT2 CSMD1 CSRNP3 CTAGE6 CTH CTNNA2 CTNNB1 CTSC CTSL CUEDC1 CUTA CX3CL1 CXCL12 CXCR4 CXXC4 CYB5R2 CYP1B1 CYP26A1 CYP26B1 CYP2C8 CYP2J2 CYP2S1 CYP46A1 DACH1 DACT3 DALRD3 DAZAP1 DAZL DBR1 DCDC1 DCLK1 DCN DCT DCTN3 DCX DDIT4 DDR2 DDX19B DDX31 DDX3X DDX47 DEGS1 DENND2A DENND6B DEPDC7 DEPTOR DHODH DHRS12 DHRS4L2 DHX37 DHX9 DIAPH2 DIO1 DIO2 DIO3 DISP3 DKK1 DLG2 DLK1 DLK2 DLL1 DLL3 DLX1 DLX3 DMBX1 DMD DMRTA2 DMTN DMXL2 DNAH1 DNAH2 DNAI7 DNAJB12 DNAJB14 DNAJC11 DNAJC12 DNAJC15 DNAJC3 DNALI1 DNER DNMT3B DOCK10 DOCK5 DOK6 DONSON DOP1B DPAGT1 DPH2 DPP7 DPPA3 DPPA4 DPYSL4 DRC10 DRD2 DRD3 DSG2 DTNA DTNBP1 DTWD2 DTX2 DUSP10 DUSP15 DUSP22 DUSP4 DUSP5 DVL1 DYNC1I1 DYNC2LI1 DYNLRB2 DYRK1A DYSF EAF2 EBF1 ECD ECE1 ECHDC2 ECT2 EDIL3 EDN1 EDNRA EDNRB EFCAB3 EFNB1 EFNB2 EFNB3 EGFLAM EGR2 EHMT1 EIF4E3 ELAVL1 ELAVL3 ELAVL4 ELFN2 ELL3 ELMO2 ELMOD1 ELOVL2 ELOVL7 EMB EMID1 EMILIN1 EMP1 EMX2 EN2 ENC1 ENPP1 ENPP5 ENSA EOMES EPB41 EPB41L4B EPCAM EPHA1 EPHA3 EPHA4 EPHB1 EPHB3 EPHX1 EPS8 ERBB3 ERGIC1 ESRP1 ESRRG ETNPPL EXOG EYA1 EYA2 EYA4 F10 F2RL1 FABP6 FABP7 FAF1 FAHD2A FAM107A FAM124B FAM156A FAM24B FAM81A FAM89A FANCA FANK1 FAR2 FARP2 FASTK FASTKD4 FBLIM1 FBLN2 FBN2 FBP1 FBRS FBXO7 FDX1 FEZ1 FEZF1 FEZF2 FGA FGB FGD4 FGD5 FGF17 FGF18 FGF2 FGF3 FGF9 FGFBP3 FILIP1 FILIP1L FJX1 FLI1 FLRT3 FLT1 FLYWCH1 FMN2 FMO4 FMOD FNDC5 FOLR1 FOSB FOSL1 FOXA1 FOXB2 FOXC1 FOXC2 FOXD1 FOXD3 FOXF1 FOXF2 FOXH1 FOXJ1 FOXN4 FOXO1 FOXP4 FREM1 FRMD3 FRMD4A FRMD5 FRZB FSHR FSIP1 FUT1 FUT2 FXN FXYD6 FYN FYTTD1 FZD1 FZD10 FZD3 FZR1 GAB2 GABBR2 GABRA1 GABRA5 GABRB3 GADD45G GAL GAP43 GAR1 GARIN1B GAS1 GAS2 GATA3 GATA4 GATA5 GATA6 GBX2 GDF10 GDF15 GDF3 GFM2 GGT1 GGTLC1 GIMAP2 GJA4 GLB1L3 GLDN GLI3 GLIPR1L1 GLRB GLS2 GLT6D1 GLYATL2 GMFG GMPPA GNA12 GNAZ GNG11 GNG8 GNPTAB GOLGA7 GPA33 GPAT3 GPC3 GPM6A GPM6B GPR137C GPR160 GPR161 GPR162 GPR176 GPR87 GPRASP1 GPRC5C GPRIN2 GRB2 GRB7 GREB1 GREB1L GREM1 GRHL2 GRIK1 GRIN2C GRIN3B GRM3 GRM4 GRPR GSC GSTA4 GSTM1 GSTM3 GTF3C4 GUCY1A1 GYPB GYPE H1-3 H2AC11 H2AC12 H2BC11 H2BC14 H2BC17 H3C6 HAND1 HAPLN1 HAPLN3 HAS2 HAS3 HAVCR2 HBA1 HBE1 HCLS1 HDC HERC6 HES3 HES4 HES5 HEY1 HGFAC HGSNAT HHAT HHLA1 HHLA2 HIF1A HIPK2 HLA-C HLA-DQA1 HLA-DRB3 HLA-DRB4 HLA-F HM13 HMBS HMX2 HNF1B HNRNPA1 HNRNPA3 HNRNPM HOOK1 HOXA2 HOXA3 HOXA4 HOXA5 HOXA9 HOXB2 HOXB3 HOXB4 HOXB5 HOXB7 HOXB8 HOXB9 HOXC4 HOXC6 HOXC8 HOXD1 HOXD3 HPCAL4 HPD HPN HPS3 HPSE HRK HS3ST1 HSD11B2 HSD17B2 HSF1 HSPB8 HSPBP1 HSPD1 HTATIP2 HTR2C HTR3A HTR7 HYCC1 HYDIN ICA1L ICAM2 ICAM3 ICAM5 ICOSLG ID4 IDO1 IER5L IFI16 IFI6 IFITM1 IFNLR1 IFT22 IGDCC3 IGF2 IGFBP5 IGFBP6 IGSF1 IGSF11 IGSF8 IL11RA IL12RB2 IL16 IL17D IL1A IL23A IL32 ILF3 INCA1 ING4 ING5 INMT INSIG1 INSM1 IP6K3 IPPK IQCK IQCN IQSEC2 IRF6 IRX3 IRX5 ISL1 ISLR ISLR2 ISY1 ITGA3 ITGA5 ITGA8 ITGA9 ITGAM ITGB1 ITGB5 ITM2A ITPR2 ITSN1 JAG1 JAK1 JAM2 JPH1 KANK4 KAT2B KATNAL2 KCMF1 KCNB1 KCNC4 KCND2 KCNG1 KCNIP3 KCNJ13 KCNJ2 KCNJ4 KCNK1 KCNK10 KCNK13 KCNK4 KCNK6 KCNN2 KCNN3 KCNQ2 KCTD21 KCTD8 KDM4C KDM5C KDR KHDRBS2 KHK KIAA0319L KIAA1328 KIF12 KIF19 KIF23 KIRREL1 KLF12 KLF2 KLF4 KLF5 KLHDC1 KLHDC8B KLHL14 KLHL29 KLHL4 KLKB1 KMT5B KRABD2 KREMEN2 KRT17 KRT18 KRTCAP3 KYNU L3MBTL1 LACTB LAD1 LAMC2 LAMTOR5 LARGE2 LAYN LCK LCN15 LCP1 LDHD LEF1 LEMD1 LGALS12 LGALS7 LGI1 LHFPL6 LHX1 LHX2 LHX6 LIF LIN7C LINGO2 LIPG LIPT1 LIX1 LMLN LMO1 LMO2 LMX1A LOC728392 LOX LOXL1 LPAR3 LPL LRAT LRBA LRFN5 LRIG3 LRP1B LRP2 LRRC1 LRRC23 LRRC32 LRRC40 LRRC4C LRRC8B LRRC8E LRRN3 LSM12 LSS LUM LUZP2 LY6G6D LY6H LYL1 LYPD1 LYPLA2 LYSMD2 LYST MAB21L2 MAEA MAF MAFB MAGI2 MAL2 MAMDC2 MAML1 MAN2A2 MANEAL MAP2 MAP2K6 MAP3K20 MAP3K3 MAP3K5 MAP6 MAP7 MAPK10 MAPK15 MAPK4 MAPKAP1 MAPRE3 MARK2 MARVELD2 MARVELD3 MAT2B MATCAP2 MATK MBD5 MBNL2 MBOAT1 MBP MCCC2 MCL1 MCM7 MCOLN2 MCOLN3 MCRS1 MCTP1 MDK MDN1 MECOM MECR MED22 MED8 MEF2C MEGF10 MEIS1 MEIS2 MEOX1 MESP1 MEST MET MFAP2 MFAP3L MFNG MGAT4C MGST1 MIA2 MIA3 MICB MIIP MINAR1 MINK1 MITF MMP14 MMP2 MMP24 MMP9 MMRN1 MNX1 MOB3A MOBP MOCOS MOCS2 MORC4 MORN1 MPV17L MPZL2 MRC2 MREG MRGPRF MRPL11 MRPL45 MRPS12 MSMO1 MSRB3 MSX1 MSX2 MT1G MT1M MTARC2 MTCH2 MTCL1 MTHFSD MTMR12 MTRF1L MTSS1 MTTP MTX1 MVB12B MXD1 MXD4 MXRA5 MYBPC1 MYC MYL4 MYL7 MYL9 MYO16 MYO6 MYOF MYOM1 MYORG MYOZ3 MYT1 NAALAD2 NACA NAE1 NAMPT NANOS3 NAP1L2 NAV1 NAV3 NBPF9 NCALD NCAM1 NCAPH2 NCKAP5 NCOA6 NDP NDST4 NDUFAF7 NECAB1 NECAB2 NEDD9 NEFM NELL1 NEUROG2 NFATC4 NFE2L3 NFKBIB NFX1 NHLH1 NIBAN1 NID2 NIN NKD1 NKX3-2 NKX6-2 NLGN3 NLGN4X NLN NLRP12 NLRP7 NME1 NME5 NMNAT1 NMRK2 NOC4L NOCT NODAL NOG NOL6 NOM1 NOMO3 NOX4 NPAS3 NPEPPS NPFFR2 NPNT NR0B1 NR2F1 NR3C1 NR5A2 NRCAM NRG1 NRP1 NRXN2 NRXN3 NSD3 NSF NTF3 NTN4 NTNG2 NTRK2 NUDT10 NUP98 NUTM1 OAF OAT OCA2 ODAD4 ODAM ODF2 OGG1 OLFM3 OLFML3 OLIG1 OLIG3 OPCML OR5AP2 OR5H14 ORC5 ORM2 OSBPL10 OTOF OTUD6B OTX1 OVGP1 P2RX5 P4HA1 PABIR3 PACS1 PACSIN1 PADI3 PAGE5 PAK2 PAK3 PALLD PALM PAMR1 PAPLN PAPPA PARM1 PARP10 PARP12 PARP9 PATJ PATZ1 PAX3 PAX6 PAX8 PBX4 PBXIP1 PCBP4 PCDH1 PCDH10 PCDH17 PCDH19 PCDH20 PCDH7 PCDH8 PCDH9 PCDHAC2 PCDHB12 PCDHB2 PCDHB4 PCGF6 PCK2 PCP4 PDCD10 PDE1A PDE7A PDF PDGFC PDGFRA PDGFRB PDPK1 PDZD2 PEDS1-UBE2V1 PEMT PFKFB4 PGF PGGT1B PGM5 PHACTR3 PHC1 PHF19 PHF20L1 PHF7 PHKG1 PHLDA1 PHLDA2 PHLDB2 PHLDB3 PICALM PIGO PIK3C2A PIK3CB PIK3R3 PIM2 PIM3 PKNOX2 PLA2G4C PLA2G7 PLAAT3 PLAGL1 PLCB3 PLCE1 PLEKHA6 PLEKHA7 PLEKHB1 PLEKHB2 PLEKHF1 PLEKHG1 PLEKHG6 PLK3 PLLP PLPP1 PLPP2 PLS1 PLS3 PLSCR1 PLSCR4 PLTP PLVAP PLXNA2 PMAIP1 PMEPA1 PMP22 PNCK PNMA2 PNPLA7 POLN POLR1A POLR3G POTEM POU3F1 POU3F2 POU4F1 POU5F1 POU5F1B PPEF1 PPFIA4 PPFIBP1 PPIE PPIF PPIL6 PPL PPM1A PPM1K PPM1L PPP1R14C PPP1R16B PPP1R1B PPP1R3B PPP1R3E PPP2CB PPP2R1B PPP2R2C PPP2R2D PPP4R4 PPT2 PRDM1 PRDM14 PRDM5 PRIM2 PRKAR1B PRKCB PRKCG PRKCH PRMT8 PRNP PROS1 PRPF40A PRPF6 PRPS1L1 PRR13 PRR14 PRR3 PRRT2 PRRX1 PRRX2 PRSS1 PRSS23 PRSS3 PRSS8 PRTG PSEN1 PSIP1 PSMB8 PSMC4 PTCHD1 PTGER4 PTGFRN PTGR3 PTGS1 PTN PTPN6 PTPRJ PTPRM PTPRN PTPRN2 PTPRO PTPRT PTPRZ1 PTX3 PWWP3B PYCARD PYGO1 QKI QSOX1 RAB13 RAB17 RAB25 RAB32 RAB33A RAB36 RAB3D RAB40A RAB6B RAB9B RABGAP1L RAC2 RAD51 RAI1 RAPGEF4 RARRES2 RASAL2 RASGRP1 RASGRP3 RAX RB1 RBFOX1 RBM12 RBM20 RBM24 RBMS1 RBPJ RBPMS RDH16 RECQL RELN REM2 RET RFC2 RFTN2 RFX2 RFX4 RGCC RGL1 RGS1 RGS20 RGS4 RGS5 RGS7 RHOB RHOF RHOJ RHOU RIF1 RIMBP2 RIN2 RIPPLY3 RIT2 RNASE1 RNASE4 RNF125 RNF144B RNF187 RNF39 RNF43 ROBO2 ROR2 RPL13 RPL6 RPL8 RPS6KA5 RRAS2 RSPO1 RSPO2 RSPO3 RSU1 RTEL1 RTN1 RTN4RL1 RTP1 RUSC2 RUVBL1 RYR1 RYR2 S100A14 S100A3 S100A6 SACK1E SAMD11 SAMD4A SARM1 SBF2 SBNO1 SCARA3 SCG3 SCGB3A2 SCN11A SCNN1A SCNN1D SCRG1 SCUBE3 SDC2 SDCBP2 SDK2 SEC22C SEC24D SEC31B SEH1L SEMA3B SEMA3C SEMA3G SEMA5A SEMA5B SEMG1 SEPHS1 SERPINB9 SERPINE1 SERPINI1 SETBP1 SETD3 SEZ6 SEZ6L SFN SH2D3A SH2D3C SH3GL2 SHANK2 SHANK3 SHC1 SHC3 SHMT1 SIGLEC6 SIX3 SIX6 SKIL SLC16A4 SLC17A6 SLC17A7 SLC18A1 SLC19A3 SLC1A1 SLC1A3 SLC1A4 SLC22A16 SLC25A21 SLC25A24 SLC25A3 SLC29A4 SLC2A12 SLC2A14 SLC30A2 SLC30A6 SLC37A1 SLC38A5 SLC39A6 SLC39A8 SLC3A2 SLC43A1 SLC44A1 SLC46A1 SLC4A7 SLC4A8 SLC5A8 SLC6A16 SLC6A6 SLC7A9 SLC8A3 SLC9A7 SLC9A9 SLCO1A2 SLCO2A1 SLCO4A1 SLCO4C1 SLFN13 SLIT2 SLIT3 SLITRK6 SLN SLTM SLX1B SMAD6 SMARCA2 SMARCD3 SMIM43 SMN1 SMPDL3B SMYD2 SNAI2 SNAP23 SNAP25 SNAP91 SNAPC1 SNCB SNCG SNRPN SNX15 SNX5 SOCS2 SON SORBS2 SORCS1 SORCS2 SORL1 SOS1 SOST SOX10 SOX17 SOX21 SOX3 SOX7 SOX9 SP110 SP6 SPAG16 SPAG6 SPAG9 SPARCL1 SPATA13 SPATS2L SPDYE1 SPHK1 SPIB SPINK1 SPINK2 SPINT1 SPOCK1 SPON1 SPP1 SPRY4 SPTBN1 SPTLC1 SPTLC2 SRCAP SREK1IP1 SRGAP3 SRR SSBP2 SST SSX5 ST3GAL1 ST6GALNAC2 ST8SIA1 ST8SIA2 ST8SIA3 ST8SIA4 STAM2 STAMBPL1 STAT1 STAT3 STAT4 STEAP1 STEAP2 STIMATE STK17A STK32A STMN2 STMN4 STON1 STX2 SUCLA2 SULF1 SYCP2L SYNGR1 SYPL1 SYPL2 SYT1 SYT11 SYT15 SYT17 SYT4 SYTL2 SYTL4 TAF1L TAGLN TAGLN2 TAGLN3 TAP1 TAP2 TAS2R10 TASP1 TBC1D10C TBC1D2 TBC1D23 TBX2 TBX22 TBX3 TBXT TC2N TCAP TCEA1 TCEA3 TCEAL7 TCF20 TCF21 TCOF1 TCP1 TDO2 TECRL TEK TENT5A TENT5B TENT5C TERF1 TERT TES TEX15 TFAP2A TFAP2B TFCP2L1 TFPI TFPI2 TGFA TGFB3 TGIF1 THBS2 THBS3 THYN1 TIAM2 TIMP4 TIPE3 TJP2 TK2 TKTL1 TLE4 TM4SF1 TM4SF18 TMEFF2 TMEM106C TMEM107 TMEM119 TMEM121 TMEM125 TMEM132C TMEM154 TMEM163 TMEM169 TMEM31 TMEM37 TMEM67 TMEM79 TMEM88 TMLHE TMOD1 TMT1A TMTC2 TNFAIP2 TNFAIP3 TNFAIP6 TNFRSF11A TNFRSF13C TNFRSF14 TNFRSF19 TNIK TNMD TNNC2 TNRC6A TNRC6C TOP1MT TP53 TP53I3 TPBG TPD52 TPD52L1 TPM3 TPPP3 TRAF3IP2 TRH TRIM22 TRIM37 TRIM47 TRIM5 TRIM6 TRIM9 TRO TSGA10 TSGA10IP TSHZ1 TSHZ2 TSNAXIP1 TSPOAP1 TTC29 TTC3 TTLL3 TTR TTYH2 TUBA4A TUBG1 TWIST1 TXNDC5 TXNIP TXNRD2 TYR TYRP1 UBA7 UBE2I UBE2V1 UBL7 UBQLN3 UBQLNL UBR3 UBXN7 UCP3 UGP2 UGT2B7 UGT8 UNC13A UNC5B UNC5D UNC79 UNG UPF2 USF2 USP22 USP44 USP48 USP53 UTF1 VAC14 VAPA VASH1 VASH2 VASP VAV3 VEGFC VEGFD VGF VGLL3 VIPR1 VIPR2 VMO1 VPS13A VPS16 VPS37D VSNL1 VWA5A VWF WDR1 WDR17 WDR31 WDR4 WDR43 WDR47 WDR72 WDR74 WDR97 WFIKKN1 WIPF1 WLS WNT1 WNT2B WNT3A WNT4 WNT5A WNT8B WRNIP1 WWTR1 XK XKR6 XRCC4 YAF2 YPEL2 YTHDC1 YWHAB YY1AP1 ZAP70 ZBTB16 ZBTB20 ZC3H12B ZC3H14 ZC3HAV1 ZDHHC22 ZEB2 ZFAND6 ZFHX3 ZFHX4 ZFP30 ZFP64 ZFR2 ZHX1 ZIC4 ZIC5 ZKSCAN7 ZMYND10 ZNF101 ZNF121 ZNF165 ZNF182 ZNF25 ZNF286A ZNF287 ZNF3 ZNF333 ZNF346 ZNF385D ZNF436 ZNF440 ZNF467 ZNF488 ZNF497 ZNF503 ZNF521 ZNF525 ZNF565 ZNF566 ZNF567 ZNF584 ZNF585B ZNF597 ZNF607 ZNF611 ZNF703 ZNF761 ZNRD2 ZSCAN10 ZSCAN2 ZWILCH ZWINT
